Paper: PMC3796859
Gene lists read by software from the paper's tables and supplementary files (Rummagene). Names were converted to human gene symbols, whatever the organism studied; row order is not kept.

Column: tacg-6-075.nxml--Pathway
Caption: have been robustly associated with BMD through GWAS studies to date are listed in **Table 3**  Loci associated with bone mineral density at the hip or spine at genome-wide levels of significanceWntCTNNB1ERC1/WNT5BJAG1LRP5MBL2/DKK1MEF2CRSPO3SOSTWLSWNT16/FAM3CWNT4RANK-RANKL-OPGRANK (TNFRSF11A)RANKL (TNFRSF11)Endochondrial ossificationMEPE/SPP1/IBSPSOX6SOX9SP7SUPT3H/RUNX2OtherADAMTS18AKAP11ALDH7A1ANAPC1ARHGAP1C12orf23C16orf38/CLCN7C18ORF19/FAM210AC6ORF97/ESR1C7orf58CPN1CRHR1CYLDDHHDNM3FAM9B/KAL1FLJ42280/SHFM1FOXL1/FOXC2FUBP3GALNT3GPATCH1HDAC5HOXC6IDUAINSIG2KCNMA1KIAA2018KLHDC5/PTHLHLEKR1LIN7C/DCDC5MARK3MPP7NTAN1PKDCCRPS6KA5SLC25A13SMG6SPTBN1STARD3NLTXNDC3XKR9/LACTB2ZBTB40
Genes (44): ADAMTS18, AKAP11, ALDH7A1, ANAPC1, ARHGAP1, CPED1, CPN1, CRHR1, CTNNB1, CYLD, DHH, DNM3, FUBP3, GALNT3, GPATCH1, HDAC5, HOXC6, IDUA, INSIG2, JAG1, KCNMA1, LEKR1, LRP5, MARK3, MEF2C, MPP7, NME8, NTAN1, PKDCC, RPS6KA5, RSPO3, SLC25A13, SMG6, SOST, SOX6, SOX9, SP7, SPTBN1, STARD3NL, TMEM263, USF3, WLS, WNT4, ZBTB40
